Paper: PMC9577271
Source: Rummagene, which extracts columns of genes from supplementary tables. Genes are given as human symbols even where the study used another organism, and not in the table's order.

Column: mmc1.docx-0-ID
Genes (17): FAU, HTR1E, RPS13, RPS15, RPS16, RPS17, RPS18, RPS19, RPS20, RPS21, RPS23, RPS24, RPS25, RPS26, RPS27, RPS28, RPS29
